Source: Rummagene, which extracts columns of genes from supplementary tables. Genes are given as human symbols even where the study used another organism, and not in the table's order.

Genes (50): BEST1 APLNR CD14 ADORA2B CX3CL1 C5AR1 CD69 CCL17 CXCR6 CXCL11 ATP2B1 CCL20 CCL2 CD55 CCL5 AHR ABCA1 C3AR1 CCRL2 CD40 CCL22 BST2 ATP2C1 AQP9 ACVR1B CCL7 ADM CALCRL CLEC5A CD48 CSF1 CHST2 ADRM1 CSF3R CDKN1A CXCL9 CD70 BDKRB1 BTG2 ABI1 CCL24 AXL ATP2A2 CXCL10 CXCL6 ACVR2A CSF3 CD82 CMKLR1 CCR7
Column: 12893_2025_3073_MOESM1_ESM.docx-0-Supplementary_table_1_Inflammatory_response-related_genes

Genes (50): ICAM1 EMP3 IL18R1 GP1BA IL15RA ICOSLG IL1B IFNGR2 IL7R GPR183 IL1R1 IFNAR1 HIF1A IL4R IL10RA HAS2 EBI3 F3 HPN CXCL8 ICAM4 IL2RB GABBR1 DCBLD2 IL18RAP EREG CYBB HBEGF EIF2AK2 GPC3 IL10 FFAR2 ADGRE1 IL1A IL15 HRH1 GCH1 GPR132 EDN1 FPR1 IFITM1 GNAI3 IL12B FZD5 IL6 IRAK2 INHBA GNA15 IRF1 IL18
Column: 12893_2025_3073_MOESM1_ESM.docx-0-Supplementary_table_1_Inflammatory_response-related_genes_1

Genes (50): MEP1A MMP14 KCNA3 MET OLR1 ITGB8 NFKBIA PDPN LDLR PDE4B MXD1 NAMPT NDP LPAR1 LCP2 P2RX7 NPFFR2 ITGA5 LY6E NFKB1 MSR1 P2RY2 LTA PSEN1 IRF7 MARCO LCK NLRP3 P2RX4 PCDH7 LYN NOD2 PROK2 MEFV MYC OPRK1 KLF6 KIF1B OSMR LIF KCNJ2 LAMP3 PLAUR ITGB3 NMUR1 PTAFR OSM PIK3R5 NMI KCNMB2
Column: 12893_2025_3073_MOESM1_ESM.docx-0-Supplementary_table_1_Inflammatory_response-related_genes_2

Genes (50): TLR3 STAB1 SRI RELA RIPK2 SLAMF1 SLC11A2 SLC7A1 TLR1 RGS16 RASGRP1 SCARF1 TNFSF9 PTGER4 SLC1A2 VIP TNFSF15 SLC31A1 TACR3 TNFAIP6 TIMP1 PVR PTPRE RHOG RNF144B TNFRSF1B TNFRSF9 PTGIR TLR2 TNFSF10 RTP4 TPBG SGMS2 SPHK1 SERPINE1 PTGER2 RAF1 SELE TACR1 SEMA4D SCN1B SLC7A2 SELL RGS1 TAPBP SLC28A2 SLC31A2 SELENOS ROS1 SLC4A4
Column: 12893_2025_3073_MOESM1_ESM.docx-0-Supplementary_table_1_Inflammatory_response-related_genes_3

Paper: PMC12302806
